Source: Rummagene, which extracts columns of genes from supplementary tables. Genes are given as human symbols even where the study used another organism, and not in the table's order.

Genes (10): CEACAM6 INHBA COL5A2 COL6A3 CTHRC1 CLDN7 ASPN THBS2 COL1A2 OLFM4
Column: BMRI2017-7259097.nxml--Gene_symbol
Caption: upregulated genes and top 10 most downregulated genes were listed in Tables 2 and **3**  Top 10 most significantly upregulated DE genes in gastric cancerCOL6A3COL1A2OLFM4THBS2CTHRC1CEACAM6INHBACOL5A2ASPNCLDN7

Paper: PMC5292384
